Paper: PMC6635366 (part 1 of 3)
Source: Rummagene, which extracts columns of genes from supplementary tables. Genes are given as human symbols even where the study used another organism, and not in the table's order.

Column: 41467_2019_10902_MOESM7_ESM.xlsx-Sheet1-Unnamed_1
Caption: mean coverage of 100× (discovery cohort; Supplementary Data 3, Supplementary Fig. 3a) and identified 1**4**  Supplementary Data 4
Genes (1314): A2M, AADACL4, ABCA10, ABCA12, ABCA13, ABCA3, ABCA4, ABCB5, ABCC11, ABCC9, ABCG5, ABHD1, ABHD3, ABI3BP, ACOD1, ACSM4, ACSM5, ACTB, ACTR3B, ACVR1C, ADAM29, ADAMTS12, ADAMTS16, ADAMTS8, ADAMTSL5, ADAP2, ADAT3, ADCY4, ADD2, ADGRD1, ADGRG3, ADGRG4, ADH6, ADRA2A, AFF1, AFF4, AGBL1, AGPAT3, AHNAK, AHNAK2, AHRR, AIRE, AKAP6, AKAP9, AKT2, ALKBH7, ALPK2, AMACR, AMBRA1, AMER1, AMER3, AMFR, AMIGO1, AMN, AMPH, ANG, ANKMY1, ANKRD13A, ANKRD30A, ANKRD44, ANKRD50, ANKS1A, ANKS1B, ANKS4B, ANO8, AP1G2, AP1M1, AP3D1, AP5B1, APCDD1, APOBR, AQP6, ARAP3, ARFGEF1, ARFRP1, ARHGAP17, ARHGAP18, ARHGAP20, ARHGAP25, ARHGEF18, ARHGEF25, ARID5B, ARL4C, ARRDC2, ARSB, ARSJ, ASAH1, ASB1, ASB3, ASIC2, ASRGL1, ATG14, ATG2A, ATOH1, ATP10A, ATP13A3, ATP2B4, ATP2C2, ATP4A, ATP5F1A, ATP6V0A1, ATP8B3, ATRX, ATXN7L1, AZGP1, B4GALNT2, BAHCC1, BAZ2B, BCHE, BCL10, BCL2L13, BEND4, BEST2, BIRC2, BIRC6, BLTP3A, BMP2K, BNC2, BNIP1, BNIP5, BOD1L1, BPIFA1, BPIFA3, BPIFB1, BPIFB4, BRD1, BRD10, BRD3, BSN, BTC, BTN3A1, BZW2, C11orf24, C21orf91, C22orf23, C3, C3orf22, C6orf52, C8A, C8G, C8orf33, C8orf74, CA1, CABLES1, CACNA1E, CACNG3, CACNG4, CALHM3, CAMTA1, CAPN10, CAPN14, CARD14, CARD6, CARD9, CARF, CARMIL1, CASD1, CASP2, CBLB, CBX8, CBY1, CCDC141, CCDC157, CCDC158, CCDC34, CCDC82, CCDC9, CCER1, CCL11, CCNF, CD109, CD163L1, CD209, CD33, CD4, CD79A, CDC25C, CDH12, CDH18, CDH7, CDHR4, CDHR5, CDK10, CDK11A, CDK11B, CDR2, CDR2L, CELF4, CEP192, CEP250, CEP350, CEP83, CEP89, CES5A, CFAP184, CFAP410, CFAP47, CFAP58, CFAP65, CFAP74, CFAP95, CGB5, CHD2, CHD6, CHST3, CHST6, CHSY3, CIT, CLCN4, CLCN7, CLDN11, CLEC16A, CLHC1, CLSTN2, CLTC, CNBD2, CNKSR1, CNOT6, CNR1, CNTN1, CNTN4, CNTN6, CNTNAP5, COG4, COG6, COL13A1, COL1A2, COL22A1, COL6A1, COL6A6, COMP, COPB1, CPA1, CPA3, CPEB1, CPED1, CPLX3, CPS1, CPSF6, CPXM2, CR1, CRTC3, CRYM, CSF3R, CSKMT, CSMD1, CSMD2, CSMD3, CSNK2A3, CSPG5, CST1, CTNNA1, CTNNA2, CTNND2, CTPS2, CTSG, CUBN, CUX1, CYBB, CYBRD1, CYFIP2, CYLC2, CYLD, CYP11B2, CYP26A1, CYP2C9, CYP2R1, CYP2S1, CYP2U1, CYP3A43, CYP7A1, DAO, DBN1, DCAF12L1, DCAF4L2, DCAF8, DCBLD1, DCLK1, DCPS, DDI1, DDI2, DDX10, DDX19B, DDX27, DENND2C, DEPDC4, DEPDC7, DEPTOR, DET1, DGKK, DHCR7, DHRS4L2, DHX57, DIAPH2, DIO3, DLG3, DLL3, DMP1, DMXL2, DNAH10, DNAH17, DNAH2, DNAH3, DNAH6, DNAH8, DNAI1, DNHD1, DNMT3L, DNTTIP1, DOCK1, DOCK11, DOCK2, DOCK7, DOCK8, DOCK9, DOK4, DOK6, DOP1A, DOT1L, DPF3, DPT, DR1, DRC11, DRC7, DSG2, DSG3, DST, DTHD1, DTL, DTNB, DTWD1, DUSP4, DVL2, DYNC2I2, DYRK1A, DZANK1, EBLN1, EBNA1BP2, ECE2, EDEM2, EEF1A2, EEF1G, EFCAB6, EFNB3, EGR3, EHD3, EIF3H, EIF4ENIF1, EIF5, ELAPOR2, ELFN1, ELFN2, ELL, ELOA2, EMX1, ENAM, ENOX2, ENPP2, EP300, EPB41L3, EPCAM, EPHB1, EPPIN, EPPIN-WFDC6, EPS8, ERAP1, ERCC6L2, ERMARD, ESPL1, ESPNL, ETV6, EVI2A, EVPLL, EXOG, EYA4, F12, FAAP100, FAM107B, FAM124A, FAM178B, FAM209A, FAM216A, FAM228B, FAM47B, FAM76A, FAM78A, FAM78B, FAM9A, FANCI, FAT3, FAT4, FBN3, FBXL14, FBXL22, FBXO47, FCHO1, FCRL1, FERD3L, FEZF1, FGD2, FGF11, FGF23, FGF5, FGFR3, FGGY, FHDC1, FHL5, FIGN, FLG, FLRT3, FMN1, FMN2, FNDC3A, FNDC3B, FOLH1, FOXC1, FOXD4L5, FOXG1, FOXI1, FOXO6, FOXS1, FPR3, FRAS1, FREM3, FRMD4A, FRMPD1, FRMPD3, FRMPD4, FRYL, FSIP2, FYN, GABRA3, GABRA5, GABRR1, GALNT15, GALNT5, GARRE1, GATM, GBA3, GC, GCH1, GEMIN5, GGCT, GHRHR, GIGYF1, GJA9, GLIS2, GNA13, GNA14, GNAL, GPAM, GPR143, GPR32, GPR45, GPR75-ASB3, GPR84, GPRASP1, GPRIN3, GRAMD4, GRIN2B, GRIN2D, GRIP2, GRIPAP1, GRM1, GRM3, GRM6, GSK3B, GSPT2, H1-6, H1-7, H2BW1, H4C1, H4C13, HACD3, HACL1, HBS1L, HCN1, HDX, HECTD1, HECTD4, HECW1, HECW2, HEG1, HELQ, HERC2, HIF3A, HIPK2, HIVEP1, HMCN1, HMG20A, HMX2, HMX3, HNF1B, HNRNPCL1, HNRNPCL2, HNRNPCL3, HNRNPCL4, HNRNPH2, HOXA11, HOXC13, HOXD1, HRAS, HRNR, HROB, HS1BP3, HS2ST1, HS3ST3B1, HS6ST3, HSD17B3, HSDL2, HSPA13, HTR3E, HUNK, HVCN1, HYAL3, IAPP, IARS2, ICE1, IDH3A, IER5L, IFI44, IFNGR1, IFT172, IFT54, IGF1R, IGFN1, IGSF8, IHH, IL18RAP, IL1RAPL1, IL6R, INF2, INHBA, INPP5J, INSC, INTS13, IQGAP2, IQSEC1, IREB2, IRF2BP2, IRF2BPL, IST1, ITGA1, ITGA10, ITGAE, ITGAX, ITGB1, ITGB3BP, ITGB4, ITGB5, ITPK1, ITPRID1, IWS1, JADE1, JAG2, JAKMIP2, JAKMIP3, KANSL1, KBTBD2, KCNA4, KCNC2, KCNH3, KCNH7, KCNIP4, KCNJ10, KCNMB3, KCNT2, KCTD1, KCTD17, KCTD18, KCTD8, KDM2A, KDM4B, KDM6A, KEAP1, KIAA0232, KIAA1210, KIF13B, KIF14, KIF19, KIF1C, KIF2B, KIFC3, KLF13, KLF7, KLHL11, KLHL14, KLHL25, KLHL33, KLHL4, KLHL40, KLK5, KMT2A, KMT2B, KNG1, KPNB1, KRI1, KRT16, KRT18, KRT222, KRT26, KRT28, KRT80, KRTAP10-9, KRTAP2-3, L3MBTL1, LAMA1, LAMA2, LAMA4, LAMA5, LAMB1, LARP6, LCAT, LCNL1, LGALS3BP, LGALS9B, LGSN, LHFPL4, LIFR, LILRA2, LILRB5, LINGO1, LLGL1, LMNTD1, LMOD3, LMTK1, LNPK, LONP1, LRFN3, LRP1, LRP1B, LRP2, LRP5, LRP6, LRPPRC, LRRC27, LRRC4B, LRRTM4, LRTM3, LRTOMT, LSS, LTBP1, LUZP4, MAG, MAGEB18, MAGI2, MAN2B2, MAP1A, MAP1LC3B, MAP1S, MAP3K1, MAP3K12, MAP3K15, MAP3K5, MAP7D3, MARCHF4, MARCHF8, MARK2, MARK3, MASP1, MAST1, MAST3, MATK, MC2R, MCTP2, MDH1, MECOM, MED12, MED12L, MED25, MEF2A, MEGF8, MEIOC, MEIS1, MET, MGA, MGAT1, MINDY4, MINK1, MIPEP, MKI67, MKRN3, MLLT6, MME, MMP25, MORC1, MPG, MPHOSPH8, MPRIP, MRC2, MROH2B, MROH5, MS4A6E, MSN, MSRB3, MT2A, MTMR4, MTPAP, MTR, MTRR, MUC12, MUC17, MUC2, MUC4, MXRA5, MYBPC3, MYH1, MYH15, MYH9, MYL4, MYO18A, MYO18B, MYO19, MYO1A, MYO1C, MYO1D, MYO9B, MYOCD, MYOF, MYOM2, N4BP1, N4BP3, NABP2, NALCN, NANOG, NAP1L1, NAV3, NBEAL2, NCEH1, NCKAP1L, NCOA6, NDP, NDUFS2, NEB, NECTIN3, NELFCD, NELL1, NELL2, NEO1, NETO2, NEUROD4, NEUROD6, NGB, NGF, NIBAN3, NID1, NINJ2, NIT1, NLRP1, NLRP11, NLRP2, NME8, NOC4L, NOD1, NOD2, NOS2, NOTCH1, NPBWR1, NPEPL1, NPFFR1, NPHS1, NPIPA1, NPR1, NPR3, NPY5R, NR1D1, NR2F1, NR4A1, NRARP, NRG1, NRK, NRP2, NRXN2, NRXN3, NSD1, NTMT1, NUDT11, NUTM2B, NUTM2G, NWD1, NWD2, NXF2, NXF2B, NYAP1, NYAP2, OBSCN, OCLN, ODAD2, OGDH, OGFOD3, OGFR, OLFML3, OOEP, OPCML, OR10V1, OR10W1, OR13C5, OR2B11, OR2D2, OR2F2, OR2L8, OR2S2, OR2T1, OR2T34, OR2T4, OR2T8, OR3A2, OR4A5, OR4K2, OR4Q3, OR4X2, OR51B4, OR51S1, OR52E4, OR52K2, OR56A5, OR5K4, OR6C74, OR7A17, OR7D4, OR9Q1, ORAI2, OSBPL3, OSCP1, OSMR, OVOL2, P3H3, PABPC3, PAK3, PALM2AKAP2, PAMR1, PANK2, PAPPA2, PAQR9, PARD3, PARD3B, PARP14, PARP15, PASD1, PCDH15, PCDH18, PCDH9, PCDHA11, PCDHB8, PCDHGA12, PCDHGA9, PCDHGB6, PCNT, PDE11A, PDE3A, PDE4A, PDE4DIP, PDE5A, PDE8B, PDGFRL, PDP2, PDYN, PEG3, PERM1, PEX2, PEX5L, PGM1, PGR, PHACTR2, PHACTR3, PHEX, PHF12, PHF23, PHLPP1, PIEZO1, PIGG, PIGT, PIK3CB, PIK3CG, PIK3R6, PINX1, PITPNM1, PIWIL3, PJA1, PKD1L2, PKD1L3, PKMYT1, PKN1, PLCH1, PLCH2, PLEC, PLEKHG2, PLEKHG3, PLEKHG5, PLEKHJ1, PLIN4, PLK3, PLOD2, PLPP4, PLTP, PLXNA1, PLXNA4, PLXNB2, PLXNB3, PMEPA1, PNMA8A, PNMT, PNPLA8, POLD1, POLE, POLR2A, POLR3A, POM121L2, POR, POTEA, POTEE, POTEH, PPFIA4, PPL, PPM1D, PPM1L, PPP1R12C, PPP2R5B, PPP3CB, PPY, PRAMEF2, PRAP1, PRC1, PRDM10, PRDM11, PRDM13, PRDM15, PRDM16, PRDM9, PRKD2, PRLHR, PRMT3, PRR36, PRSS27, PRSS35, PRSS53, PSEN1, PSG1, PSG6, PSMA7, PSMA8, PSTK, PTCH1, PTCRA, PTGDR, PTGER2, PTGER4, PTGIS, PTK2, PTOV1, PTPDC1, PTPN22, PTPN3, PTPN7, PTPRD, PTPRG, PTPRO, PUDP, PXDNL, PYCR3, QKI, R3HDM1, RAB18, RAB38, RAB3IP, RABEP1, RABGAP1, RASAL3, RASGRP4, RASSF3, RCOR2, RELL1, RELN, REN, REPIN1, REPS1, REV3L, RFPL3, RFX6, RFXAP, RGL1, RGL3, RGS3, RHOT2, RIC8A, RIMS1, RIT2, RNF148, RNF34, ROBO3, ROBO4, RPAP3, RPL17, RPL17-C18orf32, RPS6KA1, RPTOR, RPUSD3, RRBP1, RRN3, RSPH14, RSPH6A, RTCB, RTL4, RXRG, RYR1, RYR3, S100PBP, SACS, SAFB, SAG, SALL3, SAMD9, SATB2, SBK3, SBSN, SCN2A, SCN3A, SCN3B, SCN4A, SCN7A, SCN9A, SCNN1A, SCNN1G, SCYL2, SDHA, SDK1, SEC16A, SEC16B, SEC31A, SEL1L3, SELENOT, SEMA3D, SEMA4D, SEMA5B, SEMA6C, SEPHS1, SEZ6L, SF3B3, SFI1, SFMBT2, SFRP4, SFSWAP, SGCZ, SH3RF1, SH3TC2, SHANK2, SHCBP1L, SIGLEC12, SIPA1L1, SIRPA, SIRT4, SKIL, SLC12A6, SLC12A9, SLC13A3, SLC15A2, SLC15A3, SLC17A3, SLC17A7, SLC18A3, SLC1A5, SLC25A18, SLC27A5, SLC29A4, SLC30A3, SLC33A2, SLC38A7, SLC41A3, SLC43A3, SLC49A3, SLC61A1, SLC6A13, SLC6A19, SLC9A2, SLC9B1, SLIT3, SLITRK3, SNPH, SNX13, SNX19, SNX31, SOFU1, SOX11, SOX30, SOX7, SP9, SPAG17, SPAG5, SPANXN2, SPATA6L, SPDEF, SPDYE6, SPEG, SPEN, SPIDR, SPIN1, SPPL2C, SPTA1, SPTBN4, SRCAP, SRCIN1, SRL, SSTR1, SSTR4, SSX5, ST3GAL6, ST6GAL1, ST6GALNAC1, STAMBP, STARD8, STAT4, STK10, STK17B, STPG2, SUGP2, SULT2B1, SUV39H1, SVEP1, SVIL, SWI5, SYK, SYN2, SYNE3, SYNPO2L, SYT16, SYT6, TARBP1, TARP, TAS1R2, TAS1R3, TAS2R50, TAS2R8, TBC1D14, TBC1D15, TBC1D22B, TBKBP1, TBX15, TBX22, TBX6, TBXAS1, TCEAL8, TCF20, TDG, TDRD12, TECPR2, TEKT2, TENM1, TENT5D, TESK1, TEX13B, TFIP11, TFPI, TGFBR3, TGFBRAP1, TGM5, THAP11, THBS2, THOC2, THOC6, THRAP3, THSD7B, TIE1, TIGIT, TIPIN, TLCD5, TLDC2, TLR8, TMEM132C, TMEM144, TMEM161A, TMEM219, TMEM52, TMTC2, TNIK, TNN, TNPO3, TNR, TOP3A, TOPBP1, TP53, TP63, TPO, TPSD1, TRADD, TRAF3, TRAK1, TRANK1, TRIM46, TRIM55, TRIM58, TRMU, TRPM3, TRPM5, TRPS1, TSEN2, TSGA10, TSNAX, TSPAN32, TSPOAP1, TTC14, TTC39A, TTLL2, TTN, TUBA1A, TUBGCP6, UBA6, UBB, UBE2QL1, UBE3B, UBR1, UBR4, UBXN7, UHMK1, ULK1, UNC80, UPF2, UQCRFS1, USH1G, USH2A, USP29, USP5, USP6, VASH1, VASN, VBP1, VEPH1, VPS13A, VPS25, VPS54, VSIG1, VSTM4, VTA1, VWA3A, VWA5B1, VWF, WBP2NL, WDR1, WDR17, WDR70, WEE1, WFDC10B, WRN, WSCD2, WWC1, WWP2, XPO1, XRN1, YJU2, YWHAH, ZACN, ZAR1L, ZBTB46, ZBTB6, ZC3H13, ZC3H14, ZCCHC18, ZDHHC2, ZFHX2, ZFHX3, ZFHX4, ZFP64, ZFP69B, ZFTA, ZIM2, ZIM3, ZMYM1, ZMYM3, ZMYM4, ZNF14, ZNF142, ZNF169, ZNF185, ZNF205, ZNF250, ZNF273, ZNF280C, ZNF292, ZNF346, ZNF385A, ZNF408, ZNF44, ZNF462, ZNF469, ZNF473, ZNF521, ZNF526, ZNF536, ZNF570, ZNF606, ZNF610, ZNF613, ZNF615, ZNF616, ZNF622, ZNF646, ZNF681, ZNF682, ZNF700, ZNF770, ZNF772, ZNF799, ZNF81, ZNF813, ZNF814, ZNF836, ZNF91, ZNF98, ZPLD1, ZRANB3, ZSCAN18, ZSCAN29, ZSCAN4, ZSWIM3, ZZEF1

Column: 41467_2019_10902_MOESM10_ESM.xlsx-Sheet1-Supplementary_Data_7_Somatic_mutation_sites_number_of_each_gene_for_114_selected_genes_form_91_pulmonary_LELC_samples
Caption: pulmonary LELC, we performed TDS on a panel of 114 selected genes (Supplementary Fig. **7**)  Supplementary Data 7
Genes (114): ABL2, ALPP, ARID1A, ASXL3, ATM, BAP1, BCL10, BIRC6, BRAF, BTRC, CARD10, CARD11, CARD14, CBLB, CD209, CGREF1, CHUK, CLTC, CRTC3, CSF3R, CUL4B, CYLD, DDX10, DDX11, DDX3X, DPF3, DRAM2, EGFR, EP300, EPHB1, ERBB2, ERBB3, FBXO11, FGFR2, FGFR3, FMN2, FOLH1, FPR1, HECTD1, HECTD4, HIVEP1, HOXA11, HRAS, IKBKB, IQGAP2, JAK2, KDM6A, KEAP1, KMT2B, KMT2C, KMT2D, KRAS, LAMA2, LAMA4, LAMB1, MADCAM1, MALT1, MAP3K1, MAP3K14, MET, MGA, MSN, MUC4, MYO9B, MYOCD, NCOR1, NF1, NFKB1, NFKBIA, NOTCH1, NRAS, NSD1, PIK3CA, POLE, PPM1D, PRDM16, PRKD2, PTEN, PTPRD, PTPRG, PTPRO, RASA1, RB1, RELA, RELB, RGPD5, RGPD8, RGS3, RGS7, RHPN2, RNF212, SALL3, SAMD9, SMC3, SPDEF, SPEN, STAT3, STAT5B, STK11, SUPT16H, TMPRSS13, TP53, TRADD, TRAF1, TRAF2, TRAF3, TRAF6, TSHZ3, USP29, USP6, VHL, XPO1, ZFHX3, ZNF521

Column: 41467_2019_10902_MOESM8_ESM.xlsx-Sheet1-Unnamed_1
Caption: with a high consistency (0.89) of mutation frequency (Supplementary Fig. 7b and Supplementary Data **5**)  Supplementary Data 5
Genes (63): ABL2, ARID1A, ASXL3, BIRC6, CARD11, CARD14, CBLB, CD209, CGREF1, CHUK, CUL4B, CYLD, DDX10, DDX11, DDX3X, ERBB3, FGFR2, FMN2, HECTD1, HECTD4, HIVEP1, HOXA11, IQGAP2, JAK2, KDM6A, KMT2B, KMT2C, KMT2D, LAMA2, LAMA4, LAMB1, MALT1, MET, MGA, NCOR1, NF1, NFKB1, NFKBIA, NOTCH1, NRAS, NSD1, PIK3CA, POLE, PRDM16, PTPRD, PTPRG, PTPRO, RASA1, RGPD5, RGPD8, RGS3, RGS7, RHPN2, STAT5B, SUPT16H, TMPRSS13, TP53, TRAF1, TRAF2, TRAF3, TSHZ3, XPO1, ZFHX3

Column: 41467_2019_10902_MOESM9_ESM.xlsx-Sheet1-Unnamed_1
Caption: 7a for the 29 cases from discovery cohort and a validation cohort of additional **6**  Supplementary Data 6
Genes (56): ASXL3, BCL10, BIRC6, CARD14, CBLB, CD209, CLTC, CRTC3, CSF3R, CYLD, DPF3, EP300, EPHB1, FGFR3, FMN2, FOLH1, HECTD1, HECTD4, HIVEP1, HRAS, IQGAP2, KDM6A, KEAP1, KMT2B, LAMA2, LAMA4, LAMB1, MAP3K1, MET, MGA, MSN, MUC4, MYO9B, MYOCD, NOTCH1, NSD1, POLE, PPM1D, PRDM16, PRKD2, PTPRD, PTPRG, PTPRO, RGS3, SALL3, SAMD9, SPDEF, SPEN, TP53, TRADD, TRAF3, USP29, USP6, XPO1, ZFHX3, ZNF521

Column: 41467_2019_10902_MOESM12_ESM.xlsx-Sheet1-Unnamed_9
Caption: genes affected ranged from 2381 to 8420 (mean 4600; Fig. 1a and Supplementary Fig. **9**)  Supplementary Data 9
Genes (18): ABCA4, ABR, ACAA1, ACAT1, ALOX5AP, APC, APLP2, ATP2B2, CADM2, CCND1, EGFR, ETV6, JRKL, MLANA, NTRK2, PTEN, SERPINH1, TRAF3

Column: 41467_2019_10902_MOESM12_ESM.xlsx-Sheet1-Unnamed_10
Caption: genes affected ranged from 2381 to 8420 (mean 4600; Fig. 1a and Supplementary Fig. **9**)  Supplementary Data 9
Genes (14): ACADM, ACADVL, ACRV1, ACVR2B, ARSB, ATP4B, BTD, CCDC82, CDC42BPB, INSL4, KCNJ5, KLLN, LTO1, MAP6

Column: 41467_2019_10902_MOESM12_ESM.xlsx-Sheet1-Unnamed_11
Caption: genes affected ranged from 2381 to 8420 (mean 4600; Fig. 1a and Supplementary Fig. **9**)  Supplementary Data 9
Genes (12): ACY1, ADORA3, ALOX12, ATP7B, BHMT, BIRC2, CAV3, JAK2, MAML2, NFRKB, RCOR1, UVRAG

Column: 41467_2019_10902_MOESM12_ESM.xlsx-Sheet1-Unnamed_12
Caption: genes affected ranged from 2381 to 8420 (mean 4600; Fig. 1a and Supplementary Fig. **9**)  Supplementary Data 9
Genes (11): AGL, ALAS1, ALOX12B, AMN, BIRC3, BRCA2, CAMK4, DAZL, OPCML, RLN1, WNT11

Column: 41467_2019_10902_MOESM12_ESM.xlsx-Sheet1-Unnamed_13
Caption: genes affected ranged from 2381 to 8420 (mean 4600; Fig. 1a and Supplementary Fig. **9**)  Supplementary Data 9
Genes (9): AK4, AMT, APOA1, CAST, FANCD2, KLF5, MOGAT2, RLN2, ST14

Column: 41467_2019_10902_MOESM12_ESM.xlsx-Sheet1-Unnamed_14
Caption: genes affected ranged from 2381 to 8420 (mean 4600; Fig. 1a and Supplementary Fig. **9**)  Supplementary Data 9
Genes (9): ALOX15, ALX3, APEH, APOA4, BARX2, CCNH, FBLN2, GDPD5, INSL6

Column: 41467_2019_10902_MOESM12_ESM.xlsx-Sheet1-Unnamed_15
Caption: genes affected ranged from 2381 to 8420 (mean 4600; Fig. 1a and Supplementary Fig. **9**)  Supplementary Data 9
Genes (10): ALOX15B, AMPD1, APOC3, ARF4, ARHGAP32, CDK8, CDO1, DGAT2, GRM7, RANBP6

Column: 41467_2019_10902_MOESM12_ESM.xlsx-Sheet1-Unnamed_16
Caption: genes affected ranged from 2381 to 8420 (mean 4600; Fig. 1a and Supplementary Fig. **9**)  Supplementary Data 9
Genes (9): ADAMTS8, AMPD2, ARCN1, ARRB2, CD274, CDX2, CETN3, HRH1, RHOA

Column: 41467_2019_10902_MOESM12_ESM.xlsx-Sheet1-Unnamed_17
Caption: genes affected ranged from 2381 to 8420 (mean 4600; Fig. 1a and Supplementary Fig. **9**)  Supplementary Data 9
Genes (8): AMY1A, ASGR1, ATM, CHD1, IGSF9B, IL5RA, PLGRKT, RCBTB2

Column: 41467_2019_10902_MOESM12_ESM.xlsx-Sheet1-Unnamed_18
Caption: genes affected ranged from 2381 to 8420 (mean 4600; Fig. 1a and Supplementary Fig. **9**)  Supplementary Data 9
Genes (9): AMY1B, ASGR2, CACNA1D, CKMT2, CLN5, FXYD2, IRAK2, NCAPD3, RIC1

Column: 41467_2019_10902_MOESM12_ESM.xlsx-Sheet1-Unnamed_19
Caption: genes affected ranged from 2381 to 8420 (mean 4600; Fig. 1a and Supplementary Fig. **9**)  Supplementary Data 9
Genes (9): ACAD8, AMY1C, AP3S1, ASPA, COL4A1, CXCR5, ERMP1, ITPR1, SLC25A20

Column: 41467_2019_10902_MOESM12_ESM.xlsx-Sheet1-Unnamed_20
Caption: genes affected ranged from 2381 to 8420 (mean 4600; Fig. 1a and Supplementary Fig. **9**)  Supplementary Data 9
Genes (9): AMY2A, ATP1B2, B3GAT1, CAMP, CASP1, COL4A2, COX7C, OGG1, PDCD1LG2

Column: 41467_2019_10902_MOESM12_ESM.xlsx-Sheet1-Unnamed_21
Caption: genes affected ranged from 2381 to 8420 (mean 4600; Fig. 1a and Supplementary Fig. **9**)  Supplementary Data 9
Genes (9): AMY2B, ATP2A3, CASP4, CCK, CPB2, HAPLN1, IL33, OXTR, ZBTB44

Column: 41467_2019_10902_MOESM12_ESM.xlsx-Sheet1-Unnamed_22
Caption: genes affected ranged from 2381 to 8420 (mean 4600; Fig. 1a and Supplementary Fig. **9**)  Supplementary Data 9
Genes (9): BRD10, C1QBP, CASP5, DACH1, ENTPD3, PPARG, RHOC, THYN1, VCAN

Column: 41467_2019_10902_MOESM12_ESM.xlsx-Sheet1-Unnamed_23
Caption: genes affected ranged from 2381 to 8420 (mean 4600; Fig. 1a and Supplementary Fig. **9**)  Supplementary Data 9
Genes (8): ATP1A1, CBL, CD68, CDC25A, DCT, DMXL1, NTM, RAB5A

Column: 41467_2019_10902_MOESM12_ESM.xlsx-Sheet1-Unnamed_24
Caption: genes affected ranged from 2381 to 8420 (mean 4600; Fig. 1a and Supplementary Fig. **9**)  Supplementary Data 9
Genes (8): ATP5PB, CD3D, CHD3, CISH, DHFR, GPR183, PRDM10, RAF1

Column: 41467_2019_10902_MOESM12_ESM.xlsx-Sheet1-Unnamed_25
Caption: genes affected ranged from 2381 to 8420 (mean 4600; Fig. 1a and Supplementary Fig. **9**)  Supplementary Data 9
Genes (8): BCL9, CCR1, CD3E, CHRNB1, EDNRB, EFNA5, RARB, TP53AIP1

Column: 41467_2019_10902_MOESM12_ESM.xlsx-Sheet1-Unnamed_26
Caption: genes affected ranged from 2381 to 8420 (mean 4600; Fig. 1a and Supplementary Fig. **9**)  Supplementary Data 9
Genes (8): BRDT, CCR3, CD3G, CHRNE, EFNB2, FER, JAM3, RPL15

Column: 41467_2019_10902_MOESM12_ESM.xlsx-Sheet1-Unnamed_27
Caption: genes affected ranged from 2381 to 8420 (mean 4600; Fig. 1a and Supplementary Fig. **9**)  Supplementary Data 9
Genes (8): CAPZA1, CCR4, CHEK1, COX10, ELF1, GLB1L2, GLRX, RPL32

Column: 41467_2019_10902_MOESM12_ESM.xlsx-Sheet1-Unnamed_28
Caption: genes affected ranged from 2381 to 8420 (mean 4600; Fig. 1a and Supplementary Fig. **9**)  Supplementary Data 9
Genes (8): CASQ2, CCR5, CLDN7, CRYAB, ERCC5, HSD17B4, SATB1, VPS26B

Column: 41467_2019_10902_MOESM12_ESM.xlsx-Sheet1-Unnamed_29
Caption: genes affected ranged from 2381 to 8420 (mean 4600; Fig. 1a and Supplementary Fig. **9**)  Supplementary Data 9
Genes (8): CCR8, CD2, CRK, DDX6, ESD, GLB1L3, KCNN2, SEC13

Column: 41467_2019_10902_MOESM12_ESM.xlsx-Sheet1-Unnamed_30
Caption: genes affected ranged from 2381 to 8420 (mean 4600; Fig. 1a and Supplementary Fig. **9**)  Supplementary Data 9
Genes (7): CD53, CTNS, DDX10, F7, LNPEP, SETMAR, TMEM45B

Column: 41467_2019_10902_MOESM12_ESM.xlsx-Sheet1-Unnamed_31
Caption: genes affected ranged from 2381 to 8420 (mean 4600; Fig. 1a and Supplementary Fig. **9**)  Supplementary Data 9
Genes (8): ADAMTS15, CD58, COL7A1, DLAT, DLG4, F10, MAN2A1, SLC6A1

Column: 41467_2019_10902_MOESM12_ESM.xlsx-Sheet1-Unnamed_32
Caption: genes affected ranged from 2381 to 8420 (mean 4600; Fig. 1a and Supplementary Fig. **9**)  Supplementary Data 9
Genes (7): CHI3L2, CTNNB1, DNAH9, DPAGT1, FGF14, MCC, SLC6A6

Column: 41467_2019_10902_MOESM12_ESM.xlsx-Sheet1-Unnamed_33
Caption: genes affected ranged from 2381 to 8420 (mean 4600; Fig. 1a and Supplementary Fig. **9**)  Supplementary Data 9
Genes (8): CLCA1, CX3CR1, DPH1, DRD2, GPC5, MEF2C, SLC6A11, SPATA19

Column: 41467_2019_10902_MOESM12_ESM.xlsx-Sheet1-Unnamed_34
Caption: genes affected ranged from 2381 to 8420 (mean 4600; Fig. 1a and Supplementary Fig. **9**)  Supplementary Data 9
Genes (7): CNN3, CYP8B1, DVL2, FDX1, FOXO1, MSH3, SYN2

Column: 41467_2019_10902_MOESM12_ESM.xlsx-Sheet1-Unnamed_35
Caption: genes affected ranged from 2381 to 8420 (mean 4600; Fig. 1a and Supplementary Fig. **9**)  Supplementary Data 9
Genes (7): COL11A1, DAG1, EFNB3, FLT1, PAM, SLC37A4, TGFBR2

Column: 41467_2019_10902_MOESM12_ESM.xlsx-Sheet1-Unnamed_36
Caption: genes affected ranged from 2381 to 8420 (mean 4600; Fig. 1a and Supplementary Fig. **9**)  Supplementary Data 9
Genes (8): CRYZ, DNASE1L3, EIF4A1, FLT3, GRIA4, PCSK1, SNX19, THRB

Column: 41467_2019_10902_MOESM12_ESM.xlsx-Sheet1-Unnamed_37
Caption: genes affected ranged from 2381 to 8420 (mean 4600; Fig. 1a and Supplementary Fig. **9**)  Supplementary Data 9
Genes (7): CSF1, DOCK3, EIF5A, GAS6, GRIK4, PGGT1B, TIMP4

Column: 41467_2019_10902_MOESM12_ESM.xlsx-Sheet1-Unnamed_38
Caption: genes affected ranged from 2381 to 8420 (mean 4600; Fig. 1a and Supplementary Fig. **9**)  Supplementary Data 9
Genes (7): CTBS, DUSP7, ENO3, GPR12, GUCY1A2, RASA1, TOP2B

Column: 41467_2019_10902_MOESM12_ESM.xlsx-Sheet1-Unnamed_39
Caption: genes affected ranged from 2381 to 8420 (mean 4600; Fig. 1a and Supplementary Fig. **9**)  Supplementary Data 9
Genes (7): CELSR3, CTH, FGF11, GPR18, H2AX, NR2C2, RASGRF2

Column: 41467_2019_10902_MOESM12_ESM.xlsx-Sheet1-Unnamed_40
Caption: genes affected ranged from 2381 to 8420 (mean 4600; Fig. 1a and Supplementary Fig. **9**)  Supplementary Data 9
Genes (7): DBT, FHIT, GP1BA, HMBS, MLNR, RPS23, UBE2E1

Column: 41467_2019_10902_MOESM12_ESM.xlsx-Sheet1-Unnamed_41
Caption: genes affected ranged from 2381 to 8420 (mean 4600; Fig. 1a and Supplementary Fig. **9**)  Supplementary Data 9
Genes (7): FLNB, GADD45A, GPS2, GTF2F2, HSPA8, SRP19, UBE2E2

Column: 41467_2019_10902_MOESM12_ESM.xlsx-Sheet1-Unnamed_42
Caption: genes affected ranged from 2381 to 8420 (mean 4600; Fig. 1a and Supplementary Fig. **9**)  Supplementary Data 9
Genes (7): DPYD, GLB1, GTF3A, GUCY2D, HSPB2, TBCA, VHL

Column: 41467_2019_10902_MOESM12_ESM.xlsx-Sheet1-Unnamed_43
Caption: genes affected ranged from 2381 to 8420 (mean 4600; Fig. 1a and Supplementary Fig. **9**)  Supplementary Data 9
Genes (6): DR1, GNAI2, HIC1, HTR3A, NR2F1, WNT7A

Column: 41467_2019_10902_MOESM12_ESM.xlsx-Sheet1-Unnamed_44
Caption: genes affected ranged from 2381 to 8420 (mean 4600; Fig. 1a and Supplementary Fig. **9**)  Supplementary Data 9
Genes (7): GNAT1, HMGB1, IL10RA, ITGAE, S1PR1, THBS4, XPC

Column: 41467_2019_10902_MOESM12_ESM.xlsx-Sheet1-Unnamed_45
Caption: genes affected ranged from 2381 to 8420 (mean 4600; Fig. 1a and Supplementary Fig. **9**)  Supplementary Data 9
Genes (7): BRPF1, CELSR2, GOLGA4, HTR2A, IL18, MNT, XRCC4

Column: 41467_2019_10902_MOESM12_ESM.xlsx-Sheet1-Unnamed_46
Caption: genes affected ranged from 2381 to 8420 (mean 4600; Fig. 1a and Supplementary Fig. **9**)  Supplementary Data 9
Genes (7): COLQ, EXTL2, ING1, MYH1, ST8SIA4, STT3A, XCR1

Column: 41467_2019_10902_MOESM12_ESM.xlsx-Sheet1-Unnamed_47
Caption: genes affected ranged from 2381 to 8420 (mean 4600; Fig. 1a and Supplementary Fig. **9**)  Supplementary Data 9
Genes (7): EOMES, F3, GPR27, MYH2, PDX1, REEP5, VWA5A

Column: 41467_2019_10902_MOESM12_ESM.xlsx-Sheet1-Unnamed_48
Caption: genes affected ranged from 2381 to 8420 (mean 4600; Fig. 1a and Supplementary Fig. **9**)  Supplementary Data 9
Genes (7): AP3B1, CAMK1, FCGR1A, GPX1, KPNA3, MCAM, MYH3

Column: 41467_2019_10902_MOESM12_ESM.xlsx-Sheet1-Unnamed_49
Caption: genes affected ranged from 2381 to 8420 (mean 4600; Fig. 1a and Supplementary Fig. **9**)  Supplementary Data 9
Genes (6): ATG12, BHLHE40, GRM2, IPO5, KMT2A, MYH4

Column: 41467_2019_10902_MOESM12_ESM.xlsx-Sheet1-Unnamed_50
Caption: genes affected ranged from 2381 to 8420 (mean 4600; Fig. 1a and Supplementary Fig. **9**)  Supplementary Data 9
Genes (7): FMO5, HYAL1, KAT2B, LAMP1, MMP1, MYH8, NREP

Column: 41467_2019_10902_MOESM12_ESM.xlsx-Sheet1-Unnamed_51
Caption: genes affected ranged from 2381 to 8420 (mean 4600; Fig. 1a and Supplementary Fig. **9**)  Supplementary Data 9
Genes (6): GBP1, IMPDH2, LCP1, MMP3, MYH10, SH3BP5

Column: 41467_2019_10902_MOESM12_ESM.xlsx-Sheet1-Unnamed_52
Caption: genes affected ranged from 2381 to 8420 (mean 4600; Fig. 1a and Supplementary Fig. **9**)  Supplementary Data 9
Genes (7): GBP2, HOMER1, ITGA9, LIG4, MMP7, MYO1C, SLC4A7

Column: 41467_2019_10902_MOESM12_ESM.xlsx-Sheet1-Unnamed_53
Caption: genes affected ranged from 2381 to 8420 (mean 4600; Fig. 1a and Supplementary Fig. **9**)  Supplementary Data 9
Genes (7): GBP3, ITIH1, LMO7, MMP8, NUP88, SCAMP1, VGLL4

Column: 41467_2019_10902_MOESM12_ESM.xlsx-Sheet1-Unnamed_54
Caption: genes affected ranged from 2381 to 8420 (mean 4600; Fig. 1a and Supplementary Fig. **9**)  Supplementary Data 9
Genes (7): EDEM1, GFI1, ITIH3, MAB21L1, MMP10, OR1D2, SKIC3
